Paper: PMC8082835
Gene lists read by software from the paper's tables and supplementary files (Rummagene). Names were converted to human gene symbols, whatever the organism studied; row order is not kept.

Column: 40170_2021_Article_255.nxml--Genes
Caption: The relative expression levels of genes involved in the glutaminolysis pathway GLS, GLSiso**1**  The primer sequences and the concentration used in qRT–PCRGLSGLSiso1GLSiso2GLS2GLUD1GOT1GOT2GPT2HPRTGUSβTBP
Genes (8): GLS, GLS2, GLUD1, GOT1, GOT2, GPT2, HPRT1, TBP

Column: 40170_2021_255_MOESM5_ESM.docx-0-Unnamed_0; 40170_2021_255_MOESM6_ESM.docx-0-Unnamed_0
Caption: The downregulation of both genes GLUD1 and GPT**2**  Additional file 5: Supplemental Table S2. Correlations values of the glutaminolysis and GSH pathway genes in the subtypes of GBM
Genes (13): GCLM, GGCT, GLS, GLS2, GLUD1, GOT1, GOT2, GPT2, GSR, GSTM4, GSTO1, MGST1, MGST2
